Paper: PMC13759853
Source: Rummagene, which extracts columns of genes from supplementary tables. Genes are given as human symbols even where the study used another organism, and not in the table's order.

Column: 13402_2026_1277_MOESM1_ESM.xlsx-Sheet1-Supplementary_Table_S1_Lactylation-related_gene
Genes (319): UBE2E1, ZNF207, BOLA2, ALDOA, GAPDH, DFFA, IKZF1, DDX39A, ZNF706, HNRNPL, DDX3X, CNN2, CBR1, HNRNPM, H2AZ1, ZNF280C, JPT2, H2BC5, H1-3, DDX39B, LRPPRC, ALB, PCNP, EIF3D, IRF2BP2, ZMYM3, EHMT2, RRP1B, PABPC1, CBX3, ALDH1A1, SET, PSME3IP1, U2SURP, PCBP2, ALYREF, SRRM1, PRKDC, PRAM1, PRCC, ENSA, PDLIM1, RBM25, SATB1, H3C15, TERF2, CDC5L, SIRT1, EP300, ACIN1, AHNAK, MPHOSPH6, PHC3, XRCC4, MYH13, C19orf53, BRD4, NUDT21, HMGN1, MAP2K4, DDX17, RBM17, BZW1, SUMO2, NONO, RBM14, TRIM28, KHSRP, NEFL, HNRNPK, PAK2, TP53, PGK1, SMC3, FABP5, PFN1, NSUN2, S100A6, EIF3J, DDX18, HNRNPF, SOD1, CNN3, RIMS1, CRABP2, PFKP, H2BC3, CCNA2, GTF2I, RPL24, EMG1, HNRNPA1, PCBP1, POLDIP3, UPF1, CWC15, EIF4G1, HEXIM1, HDGF, XPO5, EIF4H, U2AF2, PRDX1, H1-2, DHX9, KIF2C, H2BC26, PSMC1, CEBPZ, TMPO, H3-3A, MNDA, SMARCC1, TOP2B, BCLAF1, NOC3L, G6PD, CHD4, CALR, ILF2, NUDT5, PPM1G, NUCLEOLIN, FUBP1, CD2BP2, RPA1, NUP133, GTF2F1, RECQL, SH3GL1, DDX46, ZNFX1, SSB, ZRANB2, ECHDC1, MTA2, RAN, LEMD3, RBMX, SRP14, HMGB1, TPM4, ZC3H18, SUB1, NCDN, RPS11, ARGLU1, HMGA1, PES1, PSMA7, PHF6, KHDRBS1, SF3B1, IFI16, H1-5, SMARCC2, TSSC4, HDAC3, CSRP2, SARNP, EIF4G2, MTA1, RPL13, GATAD2A, NUP50, SNRPA1, HLTF, ZC3H4, H2BC14, CACYBP, RPL5, IK, RPS27A, PCMT1, CALD1, HDAC1, PPP1CC, DDX42, NPM1, DHX16, DDX5, WAS, H2BC17, ENO1, CALML5, ADNP, LGALS1, RACGAP1, LCP1, RBM39, H2BC9, EDF1, EEF1A1, RALYL, HNRNPD, ARID3B, LSP1, SMARCA5, PDAP1, MAGOHB, PPIL4, H4C1, LAP3, CDV3, RANBP2, SIRT3, DHRS7, NHLRC2, EAF1, CHERP, HNRNPC, ACAT2, DDX41, RPS23, RCC2, HDGFL2, CSRP1, DECR1, WIZ, JMJD1C, PRPF6, RFC4, ADAR, H3C1, H2BC12, PKM, H2BC13, RPL29, MBD2, MSN, NUCKS1, THUMPD1, NOLC1, FKBP3, THOC2, ALDOB, MKI67, GFAP, H2BC18, ARPP19, HMGN3, TMA7, CALM1, RSL1D1, WDR33, SIRT2, EEF2, HMGN4, RPL14, YLPM1, H2BC21, PPP1CB, S100A11, RB1, ARID3A, SRRM2, H2AZ2, PTBP1, TPR, FLYWCH2, TMSB4X, VARS1, ARID1A, ILF3, RPL22, ZYX, KRT1, HNRNPH1, TKT, BTF3, PARP1, DDX21, H2AJ, SPR, VIM, PTMA, NOP2, RBM10, MBP, HNRNPU, CCT5, S100A4, EEF1G, STMN1, CDYL, PPP1R2B, HDAC2, MAGOH, PABPN1, FAM50A, LDHB, PPIA, GIGYF2, HSPE1, CFDP1, HCFC1, JPT1, COPS4, WBP11, MDC1, H2AX, TRIR, THRAP3, SF3A1, SFPQ, HSDL2, TCOF1, HMGN2, RFC1, GATAD2B, BZW2, MAPRE1, H2BC15, IARS2, PFKM, CBX5, SAFB, UBE2M, KRT10

Column: 13402_2026_1277_MOESM2_ESM.xlsx-Sheet1-Primers
Genes (8): PKM, LDHA, HK2, LDHB, GAPDH, PFKP, SLC2A1, ENO1
